Paper: PMC11787193 (part 7 of 11)
Gene lists read by software from the paper's tables and supplementary files (Rummagene). Names were converted to human gene symbols, whatever the organism studied; row order is not kept.

Column: 441_2024_3933_MOESM1_ESM.xlsx-LVSC_RPL30_C3-Genes
Genes (2005): AAK1, ABHD17A, ACADM, ACAP2, ACAT1, ACAT2, ACBD3, ACBD6, ACIN1, ACKR3, ACLY, ACOT13, ACOX1, ACP4, ACSL4, ACTA2, ACTB, ACTG1, ACTG2, ACTN1, ACTN4, ACTR10, ACTR2, ACTR3, ACYP1, ADAM12, ADAM19, ADAM9, ADD1, ADH5, ADI1, ADM, ADRM1, AEBP1, AEBP2, AFAP1, AFF4, AGTR1, AHR, AIMP1, AK4, AKAP9, ALDH1L2, ALDOA, ALKAL1, ALYREF, AMOTL2, ANAPC13, ANAPC15, ANKFY1, ANKHD1, ANKRD1, ANKRD11, ANKRD12, ANKRD13A, ANKRD39, ANO6, ANTKMT, ANTXR1, ANXA1, ANXA2, ANXA5, ANXA6, ANXA7, AOPEP, AP1S1, AP1S2, AP2B1, AP2M1, AP2S1, AP3S1, APBB3, APC, APH1A, APIP, APLP2, APP, APPL1, APRT, ARCN1, ARF1, ARF4, ARF5, ARF6, ARFGAP3, ARFIP1, ARGLU1, ARHGAP1, ARHGAP28, ARHGAP29, ARHGAP42, ARHGAP5, ARHGDIA, ARHGEF2, ARID1B, ARID4B, ARID5B, ARL1, ARL3, ARL6IP4, ARL6IP5, ARL8B, ARMC1, ARMC10, ARNT, ARPC1B, ARPC2, ARPC3, ARPC4, ARPC5, ASCC3, ASH1L, ASNS, ASPDH, ASPH, ASPN, ASRGL1, ATF3, ATF4, ATG3, ATL3, ATP2A2, ATP2B4, ATP5F1A, ATP5F1C, ATP5F1D, ATP5IF1, ATP5MC1, ATP5MC2, ATP5MC3, ATP5ME, ATP5MG, ATP5MK, ATP5PB, ATP5PF, ATP5PO, ATP6AP2, ATP6V0B, ATP6V1E1, ATP6V1F, ATP6V1G1, ATRX, ATXN10, ATXN2, AUP1, AURKAIP1, AXL, B2M, BACH1, BAD, BAG1, BAZ1A, BBX, BCAP29, BCAT2, BCCIP, BCKDK, BCL10, BCL7C, BCLAF1, BECN1, BET1, BGN, BHLHE40, BICC1, BIRC2, BLTP3B, BLVRB, BNIP3, BNIP3L, BOD1L1, BOK, BPNT2, BPTF, BRD2, BRD4, BRD7, BRD9, BRI3, BRWD1, BST2, BTF3, BTF3L4, BTG3, BUD23, BUD31, BZW1, BZW2, C11orf58, C12orf57, C15orf40, C18orf21, C19orf53, C1QBP, C1QTNF1, C1orf122, C1orf198, C1orf21, C21orf91, C5orf24, C6orf62, C9orf78, CACYBP, CALCOCO2, CALD1, CALM1, CALM3, CALR, CALU, CAMK2D, CAMSAP2, CAMTA2, CANX, CAP1, CAPG, CAPN2, CAPNS1, CAPRIN1, CAPZA1, CAPZA2, CAPZB, CARHSP1, CARS1, CASP3, CAST, CAV2, CAVIN1, CAVIN3, CBLB, CBX3, CBX5, CCAR1, CCDC124, CCDC142, CCDC25, CCDC34, CCDC50, CCDC6, CCDC80, CCDC88A, CCDC9, CCDC90B, CCL2, CCM2, CCN1, CCN2, CCN3, CCNB1IP1, CCND1, CCND2, CCND3, CCNG1, CCNI, CCNL1, CCNL2, CCNY, CCPG1, CCSER2, CCT3, CCT4, CCT5, CCT6A, CCT7, CCT8, CD151, CD164, CD2AP, CD44, CD47, CD63, CD79A, CD81, CD9, CDC34, CDC37, CDC42, CDC42BPA, CDC42EP3, CDC42EP5, CDC50A, CDC5L, CDH11, CDH2, CDK2AP1, CDKN1A, CDV3, CEBPB, CEP170, CERCAM, CERS2, CETN3, CFAP298-TCP10L, CFAP69, CFDP1, CFL1, CFL2, CGGBP1, CHCHD1, CHCHD5, CHD1, CHD3, CHD9, CHIC2, CHID1, CHLSN, CHMP2A, CHMP4B, CHRAC1, CHRDL1, CHSY1, CIAO2B, CIB1, CIRSR, CISD2, CISD3, CITED2, CLDN1, CLDND1, CLEC11A, CLEC14A, CLIC4, CLINT1, CLIP1, CLTA, CLTB, CLTC, CLU, CMAS, CMC1, CMPK1, CNBP, CNEP1R1, CNIH1, CNIH4, CNN1, CNN2, CNN3, CNOT7, COL12A1, COL14A1, COL15A1, COL1A1, COL1A2, COL3A1, COL4A2, COL5A1, COL5A2, COL6A1, COL8A1, COPA, COPB1, COPB2, COPS2, COPS3, COPS6, COPZ2, CORO1B, COX20, COX4I1, COX4I2, COX5A, COX5B, COX6A1, COX7A1, COX7A2, COX7A2L, COX7B, COX7C, COX8A, COXFA4, CPNE1, CPNE3, CREB3, CREB3L1, CREB3L2, CRIM1, CRK, CRLF1, CRTAP, CRYAB, CS, CSDE1, CSNK1A1, CSNK1D, CSNK1G2, CSNK2A2, CSRP1, CSRP2, CST3, CSTB, CTDNEP1, CTDSP2, CTNNA1, CTNNB1, CTSA, CTSB, CTSC, CTSD, CTSF, CTSH, CTSV, CTTN, CUEDC2, CUL1, CUL3, CUTA, CUX1, CWC15, CXCL2, CXXC5, CYB5A, CYBA, CYBRD1, CYC1, CYCS, CYP1B1, CYP20A1, CYP51A1, CYTH2, CZIB, DAB2, DAG1, DARS1, DAZAP1, DBI, DBN1, DBNDD2, DCAF7, DCBLD2, DCN, DCTN2, DCTN3, DCXR, DDAH1, DDAH2, DDIT4, DDOST, DDRGK1, DDX17, DDX21, DDX24, DDX3X, DDX46, DDX5, DDX6, DEAF1, DEGS1, DEK, DENND2B, DENND2C, DENR, DERL1, DERL2, DES, DHX36, DHX9, DIABLO, DIAPH2, DICER1, DKK3, DLGAP4, DMAC2, DNAJA1, DNAJA2, DNAJB4, DNAJB6, DNAJC1, DNAJC10, DNAJC5, DNAJC7, DNAJC8, DNASE1L1, DPM1, DPY30, DPYSL2, DPYSL3, DRAP1, DST, DSTN, DTD1, DUSP1, DUT, DYNC1I2, DYNC1LI1, DYNC1LI2, DYNLL1, DYNLT1, DYNLT3, ECHS1, ECM1, ECM2, EEA1, EEF1A1, EEF1B2, EEF1D, EEF1G, EEF2, EFEMP2, EFR3A, EGR1, EHBP1L1, EIF1, EIF1AX, EIF1B, EIF2A, EIF2AK2, EIF2S2, EIF3A, EIF3D, EIF3E, EIF3F, EIF3G, EIF3H, EIF3I, EIF3J, EIF3L, EIF3M, EIF4A1, EIF4A2, EIF4A3, EIF4B, EIF4E, EIF4E2, EIF4EBP1, EIF4G2, EIF4G3, EIF4H, EIF5B, ELAVL1, ELF2, ELK3, ELOB, ELOC, ELOVL6, EMC3, EMC7, EMG1, EMILIN1, EMILIN2, EML4, EMP1, EMP3, ENAH, ENDOV, ENHO, ENO1, ENY2, EP300, EPAS1, EPB41L2, EPN1, EPRS1, EPS15, ERBB3, ERBIN, ERG28, ERGIC2, ERGIC3, ERH, ERLEC1, ERO1A, ERP44, ESD, ESM1, ESYT2, ETF1, ETFA, ETV1, EVA1B, EVI5, EXOC1, EXOC5, EZR, F3, FAABTP, FABP3, FADS2, FADS3, FAM111A, FAM114A1, FAM114A2, FAM13C, FAM162A, FAM168B, FAM177A1, FAM204A, FAM32A, FAM3A, FAM3C, FAM76A, FAM89B, FAP, FARP1, FASN, FBL, FBLIM1, FBN1, FBXO22, FBXO30, FBXO32, FBXO39, FBXO9, FBXW11, FCGRT, FDFT1, FDPS, FDX1, FER, FERMT2, FGF2, FH, FHL1, FHL2, FHL3, FIBP, FILIP1L, FKBP10, FKBP14, FKBP2, FKBP3, FKBP7, FKBP8, FKBP9, FLAD1, FLII, FLNA, FLNB, FLOT1, FMOD, FN1, FNDC3A, FNDC3B, FOLR2, FOS, FOXP1, FOXS1, FSTL1, FSTL3, FTL, FUBP1, FUNDC1, FUNDC2, FXR1, FYN, G3BP1, G3BP2, G6PD, GADD45A, GADD45B, GADD45G, GALK1, GALK2, GALNT1, GAMT, GARIN5A, GARS1, GATD1, GDI2, GET3, GFUS, GGCX, GGNBP2, GHITM, GINM1, GJA1, GLG1, GLIPR2, GLMP, GLRX3, GLS, GLT8D1, GLUD1, GMPS, GNAI1, GNAI2, GNAI3, GNB1, GNB2, GNG10, GNPDA2, GNS, GOLGA7, GOLGB1, GOLIM4, GOLM2, GOLT1B, GORASP2, GPAA1, GPBP1, GPI, GPS2, GPX1, GPX4, GPX8, GRB2, GRN, GRSF1, GSK3B, GSN, GSPT1, GSTM3, GSTO1, GTF2B, GTF2E2, GTF2H5, H2AJ, H2AZ1, H3-3A, HACD1, HACD2, HACD4, HADHA, HADHB, HBP1, HBQ1, HBS1L, HDAC2, HDAC7, HDGF, HDGFL3, HEBP1, HECTD1, HERC5, HERC6, HERPUD1, HERPUD2, HES1, HEY2, HIF1A, HIGD2A, HINT1, HK1, HM13, HMG20B, HMGB2, HMGCR, HMGCS1, HMGN3, HNRNPA1, HNRNPA2B1, HNRNPD, HNRNPDL, HNRNPH1, HNRNPH3, HNRNPK, HNRNPLL, HNRNPM, HNRNPR, HNRNPU, HOOK3, HP1BP3, HPS5, HRAS, HSBP1, HSD11B1L, HSD17B10, HSD3B7, HSP90AB1, HSP90B1, HSPA4, HSPA5, HSPA8, HSPB1, HSPB6, HSPD1, HSPE1, HSPG2, HTRA1, HYI, HYPK, IAH1, IARS1, ICAM1, ID2, ID3, IDH1, IDH2, IDI1, IER3, IFI30, IFI44, IFI44L, IFIT1, IFIT5, IFITM3, IFNAR1, IFNGR2, IFT20, IGF2BP2, IGFBP2, IGFBP4, IGFBP7, IK, IKBIP, IL11, IL6ST, ILF2, ILK, INHBA, INSIG1, IPO4, IPO5, IPO7, IQGAP1, IRF3, ISCU, ISG15, ISLR, ISM1, ITGA1, ITGA2B, ITGA5, ITGA8, ITGAV, ITGB1, ITM2B, ITM2C, ITSN1, IVNS1ABP, JAG1, JAK1, JDP2, JMJD1C, JMJD8, JPT1, KANK2, KARS1, KCMF1, KCNAB3, KCTD10, KDELR2, KDELR3, KDM1A, KGD4, KIF1B, KIF1C, KIF2A, KIF5B, KIFAP3, KIN, KLF13, KLF3, KLF4, KLF6, KLF7, KLHDC2, KMT2E, KPNA4, KPNB1, KRAS, KRTCAP2, KTN1, LAMA4, LAMB1, LAMC1, LAMP1, LAMP2, LAMTOR1, LAMTOR2, LAMTOR3, LAMTOR5, LAP3, LAPTM4A, LARP1, LASP1, LATS2, LDLR, LENG8, LEPROT, LEPROTL1, LGALS1, LGALS3, LGALS3BP, LGMN, LHFPL6, LIMA1, LIMCH1, LIMS2, LITAF, LLPH, LMAN1, LMAN2, LMNA, LMOD1, LOX, LOXL1, LOXL2, LRCH3, LRP10, LRPAP1, LRRFIP1, LSAMP, LSM14A, LSM7, LSM8, LTBP1, LTBP2, LUC7L3, LUM, LUZP1, LXN, LY96, M6PR, MACF1, MACROH2A1, MAGED1, MAGOH, MAGT1, MANF, MAP1A, MAP1B, MAP1LC3A, MAP1LC3B, MAP2K2, MAP2K3, MAP3K8, MAP4, MAP4K3, MAP4K4, MAP4K5, MAP7D1, MAPK1, MAPK12, MAPK1IP1L, MAPK6, MAPKAPK2, MAPRE1, MARCKS, MAT2A, MAT2B, MAX, MBD2, MBNL1, MCCC1, MCRIP1, MCUB, MDH1, MDH2, MDM2, MEA1, MED13L, MED31, MED4, MEF2A, MESD, MESP2, METAP2, METTL9, MEX3D, MFAP1, MFAP4, MFAP5, MFF, MFGE8, MFRP, MGAT4A, MGMT, MGP, MGST1, MGST3, MICOS13, MICU2, MIEN1, MIER1, MIF, MIMS2, MISP3, MLF2, MMADHC, MMD, MMP14, MMP2, MMP23B, MOB4, MORF4L1, MORF4L2, MORN2, MPC2, MPDZ, MPHOSPH8, MRC2, MRPL11, MRPL13, MRPL17, MRPL18, MRPL2, MRPL20, MRPL22, MRPL24, MRPL3, MRPL33, MRPL36, MRPL37, MRPL40, MRPL43, MRPL52, MRPL55, MRPL57, MRPS10, MRPS15, MRPS18A, MRPS18B, MRPS18C, MRPS21, MRPS26, MRPS7, MSL3, MSMO1, MSN, MSRB1, MSRB3, MT-ATP6, MT-CO1, MT-CO2, MT-CO3, MT-CYB, MT-ND1, MT-ND2, MT-ND3, MT-ND4, MT-ND5, MT-ND6, MTCH1, MTDH, MTERF3, MTURN, MVB12A, MVD, MVP, MX1, MX2, MXD4, MXRA8, MYBPH, MYCBP2, MYDGF, MYH11, MYL12A, MYL6, MYL9, MYLK, MYO1C, MYO1D, MYO1E, MYO5A, MYOF, N4BP1, NAA20, NABP2, NAGK, NAMPT, NANS, NAP1L1, NAP1L4, NARS1, NAV3, NAXE, NCK1, NCKAP1, NCOR2, NDFIP1, NDUFA1, NDUFA10, NDUFA11, NDUFA13, NDUFA2, NDUFA5, NDUFA8, NDUFA9, NDUFAB1, NDUFAF3, NDUFB10, NDUFB11, NDUFB2, NDUFB3, NDUFB4, NDUFB6, NDUFB7, NDUFB8, NDUFB9, NDUFC2, NDUFS2, NDUFS3, NDUFS4, NDUFS5, NDUFV1, NDUFV2, NECTIN3, NEDD1, NEDD8, NEDD9, NEK7, NELFE, NENF, NET1, NEXN, NFE2L2, NFIC, NFIX, NFKBIA, NFKBIB, NFKBIZ, NFU1, NIBAN1, NIFK, NIN, NIPA2, NIPBL, NME1, NME2, NOL4L, NOL7, NONO, NOP10, NOP53, NOP58, NOTCH2, NOVA1, NPC2, NPEPPS, NPM1, NPTN, NPY, NQO2, NR2F2, NRAS, NRBP1, NRG1, NRP2, NSA2, NSMCE1, NT5C2, NTAN1, NUB1, NUCKS1, NUCLEOLIN, NUDC, NUDT21, NUDT3, NUFIP2, NUP50, NUPR1, NUTF2, OAS2, OAZ1, OAZ2, OGA, OLA1, OPTN, OSBPL8, OSBPL9, OSTC, OSTF1, OTUB1, OXA1L, P3H1, P3H4, P4HA1, P4HA2, P4HB, PABPN1, PAFAH1B1, PAIP1, PAIP2, PAK2, PALLD, PALM2AKAP2, PAPOLA, PAPSS1, PARK7, PARP8, PARVA, PAWR, PCBD1, PCBP1, PCBP2, PCDH17, PCGF5, PCM1, PCMT1, PCNP, PCOLCE, PCP4L1, PCSK1N, PCYT1A, PDAP1, PDCD10, PDCD5, PDCD6, PDE1A, PDHA1, PDIA3, PDIA4, PDIA6, PDK1, PDLIM1, PDLIM5, PDLIM7, PEA15, PEDS1, PEF1, PEG10, PELO, PFDN1, PFDN2, PFDN4, PFDN6, PFKL, PFN1, PFN2, PGAM1, PGAP2, PGD, PGK1, PGLS, PGP, PHB1, PHC2, PHF11, PHF20L1, PHF3, PHGDH, PHLDA2, PHLDB1, PHLDB2, PHTF2, PHYH, PI4K2B, PICALM, PIGC, PIM1, PITPNB, PJA2, PKDCC, PKIA, PKN2, PLA2G4A, PLAC9, PLAU, PLEC, PLEKHF1, PLEKHO1, PLK2, PLOD1, PLOD2, PLOD3, PLP2, PLPP1, PLS3, PLSCR1, PLSCR3, PLXDC2, PMAIP1, PMEPA1, PML, PNISR, PNN, PNO1, PNRC1, PNRC2, POLB, POLE4, POLR1D, POLR1F, POLR2D, POLR2E, POLR2F, POLR2G, POLR2I, POMP, PON2, POP7, POSTN, PPA1, PPIB, PPIC, PPIG, PPP1CA, PPP1CB, PPP1CC, PPP1R12A, PPP1R14B, PPP1R15A, PPP1R18, PPP1R21, PPP1R35, PPP2CA, PPP2CB, PPP2R1A, PPP2R5E, PPP3CA, PPP4C, PPP4R2, PPP4R3A, PPP4R3B, PRDX1, PRDX2, PRDX3, PRDX4, PRDX5, PRELP, PRKAR1A, PRKAR2B, PRKCSH, PRMT1, PROS1, PRP4K, PRPF40A, PRPF6, PRR13, PRRC2C, PRRX1, PRRX2, PRXL2A, PSAP, PSAT1, PSIP1, PSMA1, PSMA3, PSMA4, PSMA5, PSMA6, PSMA7, PSMB1, PSMB2, PSMB4, PSMB7, PSMB8, PSMC3, PSMC5, PSMC6, PSMD1, PSMD13, PSMD14, PSMD2, PSMD4, PSMD7, PSMD8, PSME1, PSME2, PSMG4, PSPC1, PSPH, PTBP1, PTBP3, PTGES, PTGES3, PTGIS, PTGR3, PTGS2, PTOV1, PTP4A1, PTP4A2, PTPA, PTPN11, PTPN12, PTPN13, PTPN18, PTTG1IP, PUF60, PUM1, PUM2, PXK, PYCR1, PYGL, QARS1, QDPR, QKI, QRICH1, RAB10, RAB11A, RAB11B, RAB18, RAB1A, RAB1B, RAB31, RAB34, RAB5A, RAB5C, RAB6A, RAB7A, RABAC1, RABEP1, RAC1, RAC3, RACK1, RAD21, RAD23B, RAI14, RALA, RALBP1, RALY, RAMP1, RANBP1, RAP1A, RAP1B, RARRES1, RARRES2, RARS1, RASA1, RASA3, RASAL2, RB1CC1, RBBP7, RBFOX2, RBM14, RBM25, RBM39, RBM42, RBM5, RBM8A, RBMS1, RBMS2, RBMS3, RBPJ, RBPMS, RBX1, RCAN2, RCN2, RDX, REEP3, REEP5, RELA, REM1, RER1, REX1BD, REXO2, RFESD, RFK, RFNG, RFXANK, RHBDF1, RHEB, RHOA, RHOB, RHOBTB3, RHOD, RHOQ, RIDA, RIOK3, RNASE4, RNF10, RNF11, RNF13, RNF146, RNF181, RNF19A, RNF7, RNFT1, RNH1, RNMT, RNPEP, RNPS1, ROBO1, ROCK1, ROCK2, ROMO1, RPA3, RPL10, RPL11, RPL15, RPL17-C18orf32, RPL18, RPL18A, RPL19, RPL21, RPL22, RPL22L1, RPL23, RPL24, RPL26, RPL26L1, RPL27, RPL27A, RPL28, RPL29, RPL3, RPL30, RPL31, RPL32, RPL34, RPL35, RPL36A-HNRNPH2, RPL36AL, RPL37, RPL37A, RPL38, RPL39, RPL4, RPL5, RPL6, RPL7, RPL7L1, RPL8, RPLP0, RPLP2, RPN1, RPS11, RPS12, RPS13, RPS15, RPS16, RPS17, RPS18, RPS2, RPS20, RPS21, RPS23, RPS25, RPS27A, RPS28, RPS3A, RPS4X, RPS5, RPS6, RPS8, RPS9, RPSA, RRAGC, RRAS, RRBP1, RSF1, RSL1D1, RSL24D1, RSRC2, RSU1, RTF1, RTN4, RTRAF, RWDD1, RYK, S100A10, S100A11, S100A4, S100A6, SAMD9, SAP18, SAR1A, SARS1, SASH1, SAT1, SCAF11, SCAMP1, SCAND1, SCARB2, SCD, SCP2, SDC2, SDCBP, SDF2, SDF4, SDHB, SDHC, SDHD, SEC11A, SEC13, SEC22B, SEC23A, SEC24D, SEC31A, SEC61A1, SEC61B, SEC61G, SEC62, SEC63, SELENOF, SELENOH, SELENOM, SELENOS, SELENOT, SELENOW, SEMA3C, SENP6, SEPTIN11, SEPTIN2, SEPTIN7, SERBP1, SERF2, SERINC1, SERINC3, SERP1, SERPINB6, SERPINE1, SERPINE2, SERPINH1, SERTAD1, SESTD1, SETD2, SF3B1, SF3B2, SF3B6, SFPQ, SFRP1, SFRP2, SFRP4, SFT2D1, SGCE, SH3BGR, SH3BGRL3, SH3GLB1, SHISA4, SHISA5, SHMT2, SHOC2, SIX3, SKIL, SKP1, SLC10A3, SLC16A3, SLC1A5, SLC25A1, SLC25A17, SLC25A3, SLC25A4, SLC25A5, SLC33A2, SLC38A2, SLC39A7, SLC3A2, SLC40A1, SLC71A2, SLIRP, SLK, SLMAP, SMAD7, SMAD9, SMAP1, SMAP2, SMARCA5, SMARCD3, SMARCE1, SMC1A, SMC2, SMC3, SMC6, SMCHD1, SMDT1, SMIM15, SMIM19, SMS, SMTN, SNF8, SNRNP200, SNRNP25, SNRNP70, SNRPC, SNRPD1, SNRPD2, SNRPE, SNRPF, SNTB2, SNU13, SNW1, SNX14, SNX18, SNX2, SNX3, SNX6, SNX9, SOD1, SOD2, SON, SP3, SPAG8, SPAG9, SPARC, SPATS2L, SPCS1, SPCS2, SPCS3, SPON2, SPPL2A, SPTBN1, SQLE, SQSTM1, SRGAP1, SRI, SRP14, SRP19, SRP72, SRP9, SRPK1, SRPRA, SRRM1, SRRM2, SRSF10, SRSF11, SRSF3, SRSF4, SRSF6, SRSF7, SSB, SSPN, SSR1, SSR2, SSR3, SSR4, SSRP1, ST13, ST6GALNAC4, ST8SIA1, STAG2, STARD4, STAT1, STEAP1, STK38L, STOM, STOML2, STPG4, STRAP, STRN3, STUB1, STX11, STX12, STX8, SUCLG1, SUCLG2, SUGT1, SUMF1, SUMO1, SUMO2, SUPT4H1, SURF4, SVEP1, SWI5, SYAP1, SYF2, SYNCRIP, SYNPO2, SYPL1, SYS1, SZRD1, TAB2, TAF10, TAF1D, TAGLN, TALDO1, TARS1, TAX1BP1, TAX1BP3, TBC1D20, TBC1D9B, TBCA, TCEA1, TCEA2, TCEA3, TCF25, TCP1, TEAD1, TENT5A, TERF2IP, TFG, TFPI2, TGFB2, TGFBR2, TGIF1, TGIF2-RAB5IF, THBS1, THOC2, THOC7, THRAP3, THYN1, TIA1, TIAL1, TIMM10, TIMM8B, TIMP1, TIPARP, TJP1, TKT, TLE1, TLE5, TLK1, TLN1, TM2D1, TM9SF2, TM9SF3, TMA7, TMBIM6, TMCO1, TMED10, TMED3, TMED4, TMED5, TMED7, TMEM106B, TMEM106C, TMEM11, TMEM129, TMEM147, TMEM160, TMEM165, TMEM200A, TMEM205, TMEM208, TMEM223, TMEM243, TMEM248, TMEM263, TMEM41B, TMEM47, TMEM50A, TMEM50B, TMEM59, TMEM59L, TMEM60, TMEM70, TMEM98, TMEM9B, TMOD3, TMSB10, TMSB4X, TNC, TNFSF12, TNIP1, TNPO1, TNS1, TOB2, TOMM20, TOMM7, TOP1, TOP2B, TOPORS, TPD52L2, TPI1, TPM1, TPM3, TPM4, TPP1, TPR, TPRG1L, TPT1, TRA2B, TRAM1, TRAPPC3, TRAPPC4, TRAPPC5, TRIM22, TRIM25, TRIM28, TRIM8, TRIP11, TRIP12, TRIR, TRMT112, TSKU, TSLIG3A, TSPAN3, TSPAN31, TSPAN6, TSPO, TSR3, TTC14, TTC3, TTLL7, TUBA1B, TUBB, TUBB2B, TUBB6, TUSC3, TXNDC15, TXNDC17, TXNDC5, TXNDC9, TXNIP, TXNL1, TXNL4A, TXNRD1, U2SURP, UAP1, UBAP2, UBAP2L, UBB, UBC, UBE2A, UBE2B, UBE2D2, UBE2D3, UBE2H, UBE2K, UBE2L6, UBE2M, UBE2NL, UBE2R2, UBE2S, UBE2V1, UBE2W, UBE3A, UBL5, UBQLN1, UBXN1, UBXN4, UBXN6, UCHL1, UCHL5, UFC1, UGDH, UGP2, UNC50, UQCC3, UQCR10, UQCRC1, UQCRC2, UQCRFS1, UQCRQ, UROD, USO1, USP14, USP15, USP16, USP18, USP53, USP8, USP9X, UTRN, VAMP5, VAPA, VAPB, VASN, VASP, VAT1, VBP1, VCAN, VCL, VCP, VDAC1, VDAC2, VDAC3, VEGFA, VEGFC, VEZF1, VGLL3, VIM, VKORC1, VLDLR, VMP1, VPS25, VPS28, VPS29, VPS35, VPS36, VPS4B, VPS51, VSTM4, VTI1B, WAC, WAPL, WARS1, WASF2, WASHC3, WASL, WBP1L, WBP4, WDR1, WDR45, WDR83OS, WFDC1, WNT5B, WSB1, WTAP, WWTR1, XBP1, XPC, XPO4, XRN2, XTBD1, YAP1, YBX1, YBX3, YIF1A, YIPF2, YIPF3, YIPF4, YIPF5, YKT6, YPEL3, YTHDC1, YTHDF2, YWHAB, YWHAH, YWHAQ, YWHAZ, YY1, ZBTB1, ZC2HC1A, ZC3H15, ZC3HAV1, ZCCHC24, ZCRB1, ZDHHC20, ZEB2, ZFAND5, ZFAND6, ZFP36, ZFP36L1, ZFR, ZMAT3, ZMYND11, ZNF277, ZNF511, ZNFX1, ZNHIT1, ZNHIT6, ZRANB2, ZYX
